Paper: PMC10616105
Gene lists read by software from the paper's tables and supplementary files (Rummagene). Names were converted to human gene symbols, whatever the organism studied; row order is not kept.

Column: 41467_2023_42570_MOESM7_ESM.xlsx-Fig_3c-Distribution
Caption: Source Data
Genes (4): HMGB2, HMGB1, HMGB3, KRIT1
